Paper: PMC8282339
Gene lists read by software from the paper's tables and supplementary files (Rummagene). Names were converted to human gene symbols, whatever the organism studied; row order is not kept.

Column: elife-68447-fig9-data1.docx-0-Variable_vs_SLC9A1
Caption: MKI67, LDHA, PECAM1, and CD34 in breast cancer tissue of the different molecular subtypes. **Figure 9—source data 1**  The mRNA expression for SLC9A1 correlates with that of ESR1 and ERBB2.When adjusted for expression of ESR1, PGR, and ERBB2, the mRNA expression of SLC9A1 does not correlate with that of SLC4A7, SLC16A1, and SLC16A3 (n=409–1162)
Genes (6): ERBB2, ESR1, PGR, SLC16A1, SLC16A3, SLC4A7

Column: elife-68447-fig10-data1.docx-0-Variable_vs_SLC4A7
Caption: (n=135–344). Expression data were compared by one-way ANOVA followed by Tukey’s post-test. *p<0.05, ***p<0.001. **Figure 10—source data 1**  The mRNA expression for SLC4A7 correlates with that of ESR1, PGR, and ERBB2.When adjusted for expression of ESR1, PGR, and ERBB2, the mRNA expression of SLC4A7 does not correlate with that of SLC9A1, SLC16A1, and SLC16A3 (n=409–1162)
Genes (6): ERBB2, ESR1, PGR, SLC16A1, SLC16A3, SLC9A1

Column: elife-68447-fig10-figsupp1-data1.docx-0-Variable_vs_SLC16A1
Caption: cancer subtypes (n=162–438). Expression data were compared by one-way ANOVA followed by Tukey’s post-test. **Figure 10—figure supplement 1—source data 1**  The mRNA expression for SLC16A1 correlates with that of ESR1, PGR, and ERBB2.When adjusted for expression of ESR1, PGR, and ERBB2, the mRNA expression of SLC16A1 does not correlate with that of SLC4A7, SLC9A1, and SLC16A3 (n=409–1457)
Genes (6): ERBB2, ESR1, PGR, SLC16A3, SLC4A7, SLC9A1

Column: elife-68447-fig10-figsupp2-data1.docx-0-Variable_vs_SLC16A3
Caption: cancer subtypes (24–141). Expression data were compared by one-way ANOVA followed by Tukey’s post-test. **Figure 10—figure supplement 2—source data 1**  The mRNA expression for SLC16A3 correlates with that of ESR1, PGR, and ERBB2.When adjusted for expression of ESR1, PGR, and ERBB2, the mRNA expression of SLC16A3 does not correlate with that of SLC4A7, SLC9A1, and SLC16A1 (n=409)
Genes (6): ERBB2, ESR1, PGR, SLC16A1, SLC4A7, SLC9A1
